Paper: PMC12820241
Source: Rummagene, which extracts columns of genes from supplementary tables. Genes are given as human symbols even where the study used another organism, and not in the table's order.

Column: 41598_2025_32218_MOESM1_ESM.docx-2-Gene
Genes (5): GAPDH, PKMYT1, PPARA, PPARD, PPARG

Column: 41598_2025_32218_MOESM1_ESM.docx-3-Antibody
Genes (5): E2F1, PKMYT1, PPARA, PPARD, PPARG
